Gene lists read by software from the paper's tables and supplementary files (Rummagene). Names were converted to human gene symbols, whatever the organism studied; row order is not kept.

Genes (1167): P4HB DNAJC9 BLOC1S6 ORC5 METAP2 CHKA MRPL36 CHST14 F10 TMED5 FBXO6 ZSCAN29 ECH1 CHCHD10 ARL8B FKBP10 HMGB3 RPL32 REXO4 CREM APOD NXNL2 WTIP TTLL1 SURF4 EWSR1 GSTP1 CCL20 PAPOLA EEF1A2 COL18A1 ENOSF1 COG4 P2RX1 SORBS3 SBDS SLC7A5 PAGR1 TAPBP PSMA2 IDH3B SLC3A2 GCN1 PDCL ZBED5 LPL BAX CISD1 SEC61B CLIP3 DNAJB9 LMAN2 CLPX ME3 MYL9 ITGA6 P2RY1 YY1 CRELD1 RBMX KIAA1217 EGLN2 FXYD3 ZNF460 GCLM EHD4 BAHCC1 ACACA NALCN PFN2 CAV3 PDK1 PRPF38B PDLIM1 SUB1 ANO6 HELZ2 TOM1L2 XKR8 CALR NME1 CENPV SERBP1 FKBP2 MMADHC H2AZ2 IST1 KIF15 SAMHD1 POLR1B SAP30L MARCHF5 PSMD14 SRPK1 GOT2 OXCT1 AMACR AGO2 TYK2 NAA20 LRRC58 UPP1 BHMT HSPD1 CENPA MOCS2 FASTKD1 PCID2 TAF15 PGM1 ARPC4 TIMM50 LIPA CFAP91 CLEC4E CCDC90B STX5 FABP7 ANGEL1 TFPI SERPINB10 CPT1A TMEM230 TMED10 SNX29 DLD SRP54 RPTN HMBS RER1 GDPD3 NPC1L1 ECI2 EIF4E PFDN4 PPIA RPS6 JUNB ACKR5 SREBF1 STBD1 RFC5 ATP1A1 CTSH CD99L2 UBAP2 SRSF10 SLC35B3 MYL11 SND1 GSTT1 USP48 MDP1 ZNF782 SLC35D2 CRYAB AKTIP EPHB3 COG7 DAZ2 HNRNPK ARV1 PECR GLUL TWSG1 KDM5B ERVFC1 SDR16C5 RHBDD1 RHOB SCRIB RPS18 EIF4A2 CTSV NPEPL1 ANP32E RNASEL LTB4R ATP5F1C DDX42 DHX32 KYNU SOCS1 FN1 UQCRC2 MTHFD1 FOXN3 MRPL16 CAPG UBE2C EIF4G1 FZD8 SAP30BP FAR1 RPS23 HEG1 SRSF6 ITPKC CNBP PSMC1 SLC39A1 TRIM25 ATF3 SCARB2 TMOD4 HABP4 EPB41L4A CCL5 MSI2 POLR3B HELQ ZNF350 IL34 ATOX1 DNTTIP1 USH1C HAUS2 NFE2L2 PSMD3 VWC2 MEA1 CGREF1 HOXB2 CARD19 ENOPH1 CLDN3 ZFAND5 GMNN ACVR1B SUCLG2 ARFGAP3 SNRPG DNAJA4 BCO1 MAPRE1 TXNDC17 TMEM37 CPN1 CTDSPL2 MAVS SYNCRIP HSD3B7 HSPA14 ALAS1 PSMD1 FAM47C DMGDH BCR COCH CARHSP1 KDM6A APOH TM4SF1 MAPKAPK3 ACP2 MAT2A ODC1 RNF167 ESM1 SARNP PTGES3 PGD CEP97 UGT2B10 PHB1 EIF5 ZHX2 DNASE1L3 PTN SAT1 OS9 THBS4 HPDL RPS5 SRSF2 ST7 TONSL HMGCLL1 TSC22D3 CDH1 CCN4 SLC25A20 GLIS2 P2RY8 PRDX5 SLC35B4 MED13 GRTP1 DHRS13 LCAT TOMM6 MID1 SEMA3D CDC42 CCNI NFYA PCLAF MDH2 PRIM2 ECHDC2 RAB21 TRAF3IP2 LPAR2 SPINK1 ETV4 ALOX12B PDK3 CNN3 VCAM1 UBA3 NUDT5 NR0B2 DNAJB6 ZFAND2B TNIK CYP46A1 SEC31A RNF114 PTTG1 CAPN1 DDX18 GFPT1 DTYMK ESYT2 TMEM234 VEZF1 RCC1L ELP4 CSNK2B SEPHS2 PABPC4 PBK DCAF10 TGFBI LPAR6 ALCAM APOO FDX1 DHRS12 COX20 PIGF SNRPE FAM241A CD82 LMNB1 KGD4 DEPTOR ABCG2 PPIP5K2 HSP90AB1 SLC6A6 VRK1 HP1BP3 NR5A2 PSME2 ACSL4 TSPAN8 EMC4 ASRGL1 TRMT10A INPP1 ADAMTS1 MMP9 PEX10 PGGT1B CDH4 TSPAN4 EIF2S2 XPNPEP1 MYO1C UQCC4 GHITM TCEANC HDLBP SLC6A19 PHF6 SMAD4 TSPAN16 ASB13 DENND2D LUC7L2 CEPT1 GCSH HNRNPH1 TTC31 FBXW5 TMEM120A TALDO1 ENTPD8 STMN1 OLFM4 HMGB2 MCM2 CRCP ALAD GNAQ NFKBIA MCOLN2 GRN NHS PSMB4 ILF2 CDCA8 CWF19L2 PPHLN1 ZNF540 NUDT3 DOCK3 CLK2 HACD2 GBP4 PKP3 PSMB6 EXOC8 MCPH1 TYMP ECPAS ADTRP CYP1A1 POLR2K KIF2C NECTIN1 ZNF146 OAZ2 CTSO TXNRD1 UBL5 THNSL2 ALOX5AP MFSD1 TTC32 ELF3 GEMIN7 RPL7 SCN2A LAMP3 MLKL ITGB1BP1 RNF111 SLC38A12 AGMO SCCPDH GPD1 RRM1 SLC8B1 OSBP SNU13 ILK RPL36 TRIM16 SFXN2 CRYL1 HNRNPR CNOT9 TRIM39 DIO3 EIF3K CKS1B MTRR IRF2 RELT RPL23A LSM1 ACTL6A COX7A2L SPAST IDH3G CFAP36 CD302 RBBP6 VPS4B NEDD8 TRIM8 ZNRD2 PSMA7 FXYD6 RBM4 LBH RANBP10 MAPRE3 PPT1 SUGCT TXN SPRYD4 ADK NUTF2 VSTM2L IGFBP1 SRP9 TRIM23 FASTKD3 CLU NUDT21 PRDX1 COQ3 ZNF143 VWF UBAP2L BCAR3 SMARCA1 MYOF JMJD8 RCCD1 PBLD HEXB ELF2 DHFR SERPINB1 B3GALT2 SUSD2 RTN3 FKBP1B RPL13 SERPINH1 CERS2 TPRG1L NFYB MTFP1 RIPOR2 SHMT1 FBXO4 RILPL1 CDKN2B HSPA8 NRDC FMO5 TNFRSF6B CHCHD2 RHNO1 GDE1 MEFV UTP6 PEX19 ADNP2 ADIPOQ NOAZFP CAT ZNF502 SDHC ELAVL1 SLC35A1 ABRACL CELF1 FIS1 CBX1 TMED3 ZPR1 HNRNPA0 BOLA2 TERT MRPL27 MMP11 TPST2 LRRN4CL PSMA1 UROS BTN1A1 MFRP NCKAP1 RAN RNASEH2A ALG12 SLBP MRPS16 IP6K2 CCL4 ADSL CIRBP CELSR1 TPSG1 APPBP2 ALDH6A1 EHD2 UEVLD GIMAP4 YWHAE GALNT8 TBL1XR1 CBR1 NLRC3 EEF1G GATB PSG2 PPA1 HEXA URAD KRT8 NDRG1 ST3GAL5 CCT3 TTC19 PSMA3 S100B ARL1 MPDZ SFXN3 CAPN3 PA2G4 MMD NUCB1 GJB6 MED22 LMAN2L TK1 SKP1 NR1D2 METTL1 MPZL2 EPB41L3 PARK7 SDHA CDC20 FCER1G RNF166 DNAJC8 GPER1 AP1M2 SSR4 GALC OCIAD1 FKBP14 TMEM222 NHERF1 BLCAP TLCD3B CCND1 CCT7 SMC4 DCK JAK2 EEF2 FRAT2 PABPC1 INSIG1 PACSIN3 LBR KPNA2 ZRANB2 UPP2 TRNAU1AP ERRFI1 BTN2A1 MATR3 GXYLT2 NDUFB1 SMNDC1 PPP1CB JTB PRKCSH YTHDF1 MTLN SLC38A2 STX12 F5 TUSC3 SF3A3 H1-10 ZNF740 CCDC134 NFE2L1 NAMPT CKAP2 RPS13 RPE HIF1A MGST3 RANBP3 IQGAP1 LACTB OAF RDH12 BHLHE40 SPRYD3 KDM5A TLX3 DSG1 RBM12B TMEM120B DOCK8 SRSF9 TTC14 SLC10A3 SCFD2 CARD8 PSMB5 P2RY4 CCL16 CDK7 ITGA10 COPA SRSF3 CBLN1 CCDC6 IDH2 ABAT CDC73 IQGAP2 PDCD2L PGRMC1 CLTRN RBP1 TPT1 OGFR NRP1 ABCC3 LZTFL1 ACSBG2 VPS11 ISCU SSR1 SELENOW FETUB TLR9 RTN4 PCBP2 CHN2 DCTPP1 VCP HADH XBP1 CBX2 RHOG VAV3 GIMAP7 PUF60 SPPL2B SLC22A4 CMPK1 HERPUD2 MCL1 PSMA5 GAPDH GSAP FER SMYD5 POGLUT2 MPZL3 DNAJC12 UBR5 CDO1 SLC2A9 ING5 RPP25L YIPF5 ZBED1 CAV2 DNAJA1 PPP2R2D TSSC4 GNE PWWP2A RBM39 GUCA1B SDHD PYCR3 CFL1 DEGS1 PPFIBP1 ANXA5 TPM4 NNT RRAS2 VMP1 CHD4 CREG2 LSM10 PSMA6 PRDX6 GM2A SELENOM MFAP2 PSMD4 SLC25A38 FKBP11 GMFB POT1 EIF4A1 SMC2 KANSL3 ARF4 SNX3 RPS6KL1 EIF3M NT5C2 KYAT1 PLIN2 NOB1 CARS1 TUBA1C BNIP3 PMP2 SELENOH BTD EIF5A FABP2 BMP5 KIFC1 BTF3 A2M QSOX1 ACLY A1CF CSAD GDA FAAP24 AARSD1 GLDC GPT2 SLC24A1 STOM LRG1 GPX4 DEDD2 RSAD2 TPK1 ACP1 ACP5 FABP3 FGL2 NDUFAF4 HSPA1A SLC30A6 AGL NME5 AQP8 CBX8 SURF2 PSMG1 ENO3 ETS2 COL4A1 TMEM147 EEF1A1 GATD3 FZR1 UBE2T IFI30 IHH SNRPD2 CFAP46 SNRPD3 ACTN2 PRMT2 HCCS EGLN1 CDC14A PACSIN2 MAEA TBXA2R CRBN NMRK2 TMBIM6 CEBPA CDC50A RPS12 BNIP1 HDGF SLA TFDP1 ZDBF2 PANK2 EIF1AX PGM3 HSP90AA1 HSP90B1 TYMS HSD17B3 JUND TTC4 SNRPC MAP2K4 NDUFAF3 UBFD1 MS4A12 SLC25A28 POLR2H KLF12 CLEC4M TSTD3P NCBP2 PTGER2 KDELR2 SLC2A2 SLC66A3 CKM CYP4B1 NDUFA1 FBF1 SGK2 HPRT1 POLR2C DUT CRTC1 SLC12A6 PTP4A2 WHRN RAD23A TMEM106B RDH14 BAAT CWC15 ZNF577 VDR DNAJC6 CES2 MCAT DTX3 SUCLG1 KMT2C TUBGCP4 CSDE1 RNF7 RPRD1B HSPA4L SEC62 GANAB HCN1 PFDN2 EIF2AK1 PYROXD2 GYPC PSMC6 KAT5 PHLDA1 IREB2 GHR PPP1R9A PCNA PSMB2 SUGT1 TMED1 SPP2 FHL1 TMEM150B CMAS KPNA4 LECT2 UBE2A COA8 CETN3 LYSMD3 MAK16 COBLL1 ABHD12 LAPTM4A MTTP BCL7B SPARC FADS2 ABCD3 NCF4 LANCL1 CFAP20 CD200 CUL3 GOLGA7 RPL5 PPIF ATP6V0E2 ST8SIA6 CLPTM1 ERG28 CENATAC SDC4 MMP13 BMP2 DHRS4 TMEM128 PTGES PRUNE2 CYB561A3 PLA2G12A TAPBPL RPA2 CNPY2 OAT FLOT1 CREB3L3 ZNF263 TP53 PYCR1 NCKAP1L MTDH PDCL3 TACC3 SGCD ESYT1 GIMAP2 ETNPPL MPO RMDN1 EIF3L ARL4C HNRNPM ANGPTL5 TYRO3 MCM6 COPS6 PRSS16 UCP2 FRA10AC1 NOSTRIN ITM2C MARCKS MIPEP NDRG2 UCHL3 CCNG1 PLEKHM1 NEU3 MXRA8 PHOSPHO1 PRKAR2B USP1 CEP112 TMEM50A PGLYRP2 C1QL2 SOD3 RAB15 PHGDH ZNF593 ARHGAP15 SLC16A7 ELL2 PQBP1 CDH2 RBBP4 P2RY6 BCKDHB UFC1 ZDHHC14 RLF PGBD3 XAB2 UBE2D2 PENK CXCL2 EIF4EBP2 SAFB2 PSMA4 RPP40 ATP5MC3 ATF4 SH3BGRL2 PPM1B ETFB IGFBP6 MRPL11 EPHX2 C1QB ITPKA ZNF251 ETFA CCDC43 RFESD GBA3 MSH2 NOP53 COX7A2 CD4 CDK1 PSMB3 OGA ESR1 KEAP1 NIPSNAP2 NOMO1 TRIM65 MPC2 POLR1F ANGPTL4 PARP1 PSPH CRAT RRAGA COL27A1 CIMAP1A TWF2 ARHGEF16 MOG PMM2 NCBP3 VSTM5 ZBTB26 AGPAT4 ETFRF1 PPIH EIF4A3 TLCD1 NUDT1 TMEM271 WDR76 RPF2 PDCD7 DPM2 OTC DTNBP1 DECR1 IBA57 RRM2 NOP14 MEGF6 RNF122 EPM2A REEP5 CNMD WAC DGUOK RPL22L1 THAP12 HERC5 LCLAT1 ACAD9 U2AF1 GPS2 OARD1 SMARCB1 CRELD2 SAR1B H2AX LSM2 CHTOP ZNF569 PRXL2A TRIM29 TRAM2 NADSYN1 CASP8 S100A1 ELOVL6 ACOT1 NEK6 PACC1 LSS WDR77 MAX JUN COL1A1 MYO3A TRAF4 ATXN2 TOMM40 SLC25A44 RPS2 DIO1 SETD7 CYP24A1 SEH1L PDIA6 DOHH HADHA MIGA1 PITX1 LGI1 SPC24 RIPOR1 COLEC11 FAM199X RHAG MINPP1 SPR ARFRP1 LSM7 E2F4 NACA PDCD4
Column: 12864_2021_7464_MOESM1_ESM.xlsx-DEP_list_WH_fish-Unnamed_6

Paper: PMC8042886 (part 2 of 2)
